Source: Rummagene, which extracts columns of genes from supplementary tables. Genes are given as human symbols even where the study used another organism, and not in the table's order.

Genes (40): ADAM20, ALOX15B, C1RL, C3, CCK, CCL20, CCL24, CCL5, CCN1, CFB, COL8A1, CST9L, CTSK, FAP, FBLN1, FNDC3B, FSTL1, HPGDS, IGFBP6, IGFBP7, IL1B, IL24, ISG15, LAMA3, LAMC2, LEAP2, MFGE8, MMP7, SAA1, SAA4, SCG5, SERPINA1, SRGN, SVEP1, TFPI, TGM2, THBS1, TIMP2, TPST1, VNN1
Column: MOL2-13-1651-s011.xlsx-t-test_moderated_CDEFvsABGH_sec-List_of_the_40_genes_characterizing_the_signature_of_HDAC7-repressed_secreted
Caption: expression of 40 genes encoding for secreted factors that we named ‘HDAC7‐secretome signature’ (Table **S4**)  Table S4. List of the 40 genes characterizing the signature of HDAC7‐repressed secreted factors  Click here for additional data file

Genes (294): A2ML1, ABCC2, ABHD8, ABLIM3, ADAM20, AKR1C3, ALDH1A3, ALDH3B1, ALDH3B2, ALOX15B, ANKRA2, ANKRD22, AOX1, APLNR, APOBEC3B, ASF1B, ATP1B1, ATP9A, BBS2, BCL11B, BIRC3, C1RL, C3, CAPN13, CCDC24, CCDC86, CCK, CCL20, CCL24, CCL5, CCN1, CCNA1, CCT6B, CD109, CD207, CDH13, CDRT15L2, CDRT4, CDT1, CEACAM6, CFB, CHAF1A, CHRNB2, CITED1, CLIP4, CNN3, CNTN3, COL8A1, CPA4, CRCT1, CRNN, CRYL1, CST9L, CSTA, CTSK, CUL3, CYBRD1, DAB2, DCAKD, DDX60, DENND3, DENND6B, DSCAML1, DSG1, E2F2, EEF1A2, EFNB3, ENTPD3, EOMES, EPSTI1, ERRFI1, EXO1, FABP5, FAM25A, FAP, FASTKD5, FBLN1, FBXO32, FCMR, FEN1, FGFR3, FNDC3B, FOXQ1, FSTL1, FTH1, FUCA1, FZD2, GABARAPL1, GABRG1, GABRP, GAGE2E, GATA2, GBP2, GDPD3, GINS3, GLDC, GLRX, GOLT1A, GPER1, GPR137B, GPRIN1, GRAMD2A, GSDMC, HERC6, HES6, HEY2, HIC2, HLA-B, HPGDS, HSD17B2, IFI44, IFI44L, IFI6, IFIT1, IFIT2, IGFBP6, IGFBP7, IGFL2, IL1B, IL24, IRAK2, IRF6, IRS1, IRS2, IRX3, IRX5, ISG15, ITFG1, ITGA10, ITGB2, ITGB8, KCNIP3, KLF9, KLHL24, KLHL38, KLHL5, KRCC1, KRT4, KRT80, KRTDAP, LAMA3, LAMC2, LEAP2, LGALS7, LIMCH1, LINGO2, LPIN3, LRP3, LYPD3, MAGED1, MAOA, MAP1LC3A, MCF2, MCM4, MCM7, MEF2D, MFGE8, MGLL, MMP25, MMP7, MORN4, MRC1, MTHFR, MTMR11, MXD4, MYL2, MYO19, MYO1B, NACC2, NAT10, NEDD9, NEXN, NFKBIL1, NFKBIZ, NHERF1, NMB, NOP16, NOXA1, NPBWR1, NPM2, NRCAM, NTMT2, NUDT12, OMP, OPN3, OPTN, OSBP2, PALLD, PAPSS2, PDZD2, PER2, PES1, PIGV, PINK1, PLAAT4, PLD1, PLEKHA4, PLSCR4, PMEPA1, POLA2, POLE2, POLR1G, PPARGC1A, PRDM5, PRELID1, PTPRZ1, RAB31, RAD54L, RAMP1, RNASE6, RNASE7, RNF139, SAA1, SAA4, SAT1, SBSN, SCG5, SEL1L3, SELENOM, SERPINA1, SGTA, SH3BGRL, SHISA2, SIAE, SIRT6, SLC22A15, SLC25A18, SLC25A19, SLC25A32, SLC29A1, SLC2A13, SLC2A4RG, SLC35G1, SLC35G2, SLC38A2, SLC44A3, SLC47A2, SLC7A2, SLFN5, SLURP1, SNN, SOD2, SPANXN3, SPRR1A, SPRR1B, SPRR2E, SPRR3, SQOR, SRGN, ST6GALNAC2, STAT2, STAT4, STC1, STING1, SULF2, SULT2B1, SUSD6, SVEP1, SYK, SYNE2, SYNGR4, SYT12, TAFA1, TBL1X, TCF7L1, TFPI, TGM2, THBS1, TIMM10, TIMP2, TMC4, TMEM45A, TMEM71, TMEM79, TNNI2, TOMM40, TP53INP1, TPST1, TRIM22, TUBA4A, UBE2L6, UPK3BL1, VNN1, VSTM2L, WBP1, WDR13, WRAP53, XDH, YPEL5, ZBTB16, ZEB1, ZNF100, ZNF574, ZNF662
Column: MOL2-13-1651-s008.xlsx-List_of_the_476_genes_regulated-List_of_the_476_genes_regulated_by_HDAC7
Caption: HDAC7 influence, of which 272 were up‐regulated and 204 were down‐modulated (Fig. 3A, Table **S1**)  Table S1. List of the 476 genes regulated by HDAC7  Click here for additional data file

Genes (112): A2ML1, ALDH3B2, ANKRD22, APLNR, ASF1B, BCL11B, CCDC86, CCNA1, CD207, CDRT15L2, CDT1, CEACAM6, CHAF1A, CITED1, CPA4, CRCT1, CRNN, CSTA, DSCAML1, DSG1, E2F2, ENTPD3, EOMES, EXO1, FABP5, FAM25A, FASTKD5, FEN1, FGFR3, FOXQ1, GABRP, GATA2, GDPD3, GINS3, GLDC, GPER1, GPRIN1, GSDMC, HES6, HEY2, HIC2, IGFL2, IRS1, IRX3, IRX5, KCNIP3, KLHL38, KRT4, KRT80, KRTDAP, LGALS7, LPIN3, LRP3, LYPD3, MCF2, MCM4, MCM7, MMP25, MYO19, NACC2, NAT10, NHERF1, NOP16, NPBWR1, NTMT2, NUDT12, OMP, PER2, PES1, PMEPA1, POLA2, POLE2, POLR1G, PRDM5, PRELID1, PTPRZ1, RAD54L, RNASE6, RNF139, SBSN, SGTA, SHISA2, SIAE, SIRT6, SLC25A19, SLC25A32, SLC29A1, SLC2A4RG, SLC35G1, SLC47A2, SLURP1, SNN, SPRR1A, SPRR1B, SPRR2E, SPRR3, STC1, SULF2, SULT2B1, SYK, SYT12, TBL1X, TIMM10, TMEM45A, TMEM79, TNNI2, TOMM40, TUBA4A, UPK3BL1, WRAP53, ZNF574, ZNF662
Column: MOL2-13-1651-s008.xlsx-Sheet2-NMB
Caption: HDAC7 influence, of which 272 were up‐regulated and 204 were down‐modulated (Fig. 3A, Table **S1**)  Table S1. List of the 476 genes regulated by HDAC7  Click here for additional data file

Genes (270): A2ML1, ABCB6, ABLIM3, ABTB2, ACACB, ACOT11, ACOX2, ADAM19, ADAM20, ADGRG6, ADSS1, AFAP1L2, AHNAK2, AIF1L, AKR1C2, AKR1C4, ALDH3A1, ALOX5AP, ANGPTL4, ANKRD22, AOX1, APBB1IP, ARGFX, ARHGAP23, ARHGDIB, ARL4A, ATOH8, ATP6V1B1, AZGP1, BDKRB1, CA2, CAMK2B, CAPRIN2, CBR3, CCL8, CCN1, CCPG1, CD14, CD70, CDC42BPB, CDH13, CDKN1C, CDT1, CEACAM6, CECR2, CENPV, CES1, CGB1, CGB5, CGN, CLIC2, COPS8, CPA4, CPE, CRABP2, CRACR2B, CRIP2, CRNN, CRYBA4, CSF1R, CTSV, CXCL8, CYBRD1, CYP4F11, CYP4F22, DAPL1, DAW1, DBNDD2, DCDC2B, DKK1, DLC1, DLX1, DLX3, DOK4, DUSP23, E2F2, EDN1, EFNB3, ELF3, ELOVL4, EML1, EPAS1, EPCAM, ERRFI1, FADS1, FGFR3, FHOD3, FLRT2, FLRT3, FOLR3, FOXC1, FOXQ1, FRMD3, FST, FSTL1, FTH1, GABARAPL1, GALK1, GCNT3, GDF15, GLDC, GLUD1, GPAM, GSTA4, HAS3, HBEGF, HEY1, HGFAC, HIBADH, HIP1, HMGB3, HOXA5, HOXC13, HSD17B2, HSPB8, ID1, ID2, ID3, IER3, IFI27, IFNGR1, IGFBP7, IGFL1, IL1RN, IL20RB, IL32, INSC, ISG20, ITGB4, JAG2, KANK4, KCNIP3, KCTD12, KLK10, KLK11, KLK5, KLK6, KLK7, KLK8, KRT13, KRT15, KRT4, KRT6B, KRTAP19-3, LCN2, LFNG, LINGO3, LMTK3, LOX, LPXN, LRRTM2, LTB4R, MAGEA2B, MAOA, MAP3K5, MCF2, MLLT11, MMP9, MPRIP, MUC1, MUC16, MYBPHL, NAV1, NAV2, NFE2, NFE2L1, NGFR, NOTCH1, NUAK2, NWD1, OR2T8, OSBP2, OSBPL5, PAQR7, PER2, PGBD5, PHACTR3, PI3, PINK1, PKIB, PLAT, PLAU, PLAUR, PLSCR1, PLXNA2, PNLIPRP3, POLM, PPARGC1A, PRAG1, PRICKLE1, PRKD1, PROS1, PRR15L, PRRX2, PRUNE2, PTPRN, PXDN, RAB31, RAET1G, RAPGEF3, RARRES1, RCAN2, RGMA, RHD, RHOBTB3, ROS1, RUSC2, S100A7, S100A8, S100A9, SAA2, SAMD11, SBSN, SCEL, SCG5, SERPINE1, SIAE, SLC22A15, SLC29A3, SLC44A2, SLC47A2, SLC4A11, SLC7A13, SLC7A8, SLPI, SLURP1, SMAD6, SMAD7, SMAD9, SMOC1, SOX9, SPINK13, SPRR1A, SPRR1B, SPRR2A, SPRR2D, SPRR2E, SPRR2F, SPRR3, SPSB1, SRGAP3, SRGN, ST3GAL4, STAT5A, STC1, STMN3, SULT2B1, SVEP1, SYNM, TAGLN, TDRD10, TENT5B, TGFBI, TGFBRAP1, TGM5, TJP3, TM4SF1, TMTC1, TNFRSF6B, TP63, TPM1, TRNP1, TTLL11, UAP1, VASN, VIM, VSIG8, YIPF5, ZDHHC23, ZNF532
Column: MOL2-13-1651-s009.xlsx-Sheet1-List_of_the_genes_regulated_by_BMP4_in_HDAC7_cells
Caption: in HDAC7 −/− cells (|fc > 2.0|; P < 0.05) (Fig. S4A and Table **S2**)  Table S2. List of the genes regulated by BMP4 in HDAC7 +/+ cells  Click here for additional data file

Genes (127): A2ML1, ABTB2, ACOX2, ADAM19, AFAP1L2, AIF1L, ALDH3A1, ALOX5AP, ANGPTL4, ANKRD22, ARHGAP23, ARHGDIB, ATP6V1B1, AZGP1, CA2, CAMK2B, CBR3, CD14, CD70, CDT1, CEACAM6, CECR2, CENPV, CGN, CPA4, CPE, CRABP2, CRACR2B, CRNN, CTSV, CXCL8, DBNDD2, E2F2, EDN1, ELF3, EPCAM, FHOD3, FOXC1, FST, FTH1, GALK1, GCNT3, GDF15, GLDC, HAS3, HBEGF, HGFAC, HMGB3, HOXA5, IER3, IFI27, IGFL1, IL1RN, IL32, KCNIP3, KCTD12, KLK10, KLK11, KLK5, KLK6, KLK7, KLK8, KRT13, KRT4, KRT6B, LCN2, LINGO3, LMTK3, MAGEA2B, MMP9, MUC1, MUC16, MYBPHL, NFE2, NGFR, NOTCH1, NUAK2, NWD1, OSBP2, PER2, PHACTR3, PI3, PKIB, PLAU, PLAUR, PLSCR1, PRAG1, PRICKLE1, PRR15L, PXDN, RAB31, RAET1G, RARRES1, RGMA, RHD, S100A7, S100A8, S100A9, SAA2, SBSN, SCEL, SCG5, SIAE, SLC44A2, SLC47A2, SLC4A11, SLPI, SLURP1, SMOC1, SOX9, SPRR1A, SPRR1B, SPRR2A, SPRR2D, SPRR2E, SPRR2F, SPRR3, SRGN, STC1, STMN3, SULT2B1, TAGLN, TGFBRAP1, TJP3, TM4SF1, TNFRSF6B, VIM
Column: MOL2-13-1651-s009.xlsx-Sheet2-ISG20
Caption: in HDAC7 −/− cells (|fc > 2.0|; P < 0.05) (Fig. S4A and Table **S2**)  Table S2. List of the genes regulated by BMP4 in HDAC7 +/+ cells  Click here for additional data file

Genes (206): ABCA12, ACACB, ACOT11, ACOX2, ADAM19, ADAP1, ADSS1, AKR1B10, ALDH3A1, ALOX5AP, ANGPTL4, ANKRD1, APOBEC3B, ARHGDIB, ARK2C, ARL4A, ATOH8, BAMBI, BDKRB1, CALY, CAMK2B, CAPN14, CBR3, CBX5, CCPG1, CD55, CD70, CD86, CDA, CDH13, CDKN1C, CEP68, CGB5, COL1A1, CRCT1, CRIP2, CRYAB, CYP4F11, CYP4F3, DAPL1, DAW1, DBNDD2, DKK1, DLX1, DLX3, DMBT1, DOK4, DSP, DUSP1, ELOVL4, ENTPD3, EOMES, EPAS1, EPCAM, ERRFI1, FAM107B, FGFR3, FHOD3, FLRT3, FOLR3, FOXQ1, FST, GABARAPL1, GAREM1, GDF15, GJB2, GPX2, GRM8, GSTA4, HBEGF, HEG1, HEY1, HIP1, HOXA5, HOXC13, HPGD, HR, HSD11B2, HSD17B2, HSPB3, HSPB8, ID1, ID2, ID3, IER3, IGSF9, IRAK2, ITGA10, ITGA2, ITGB4, JUNB, KANK4, KIAA0513, KRT10, KRT13, KRT14, KRT15, KRT16, KRT24, KRT5, KRT6C, LARGE1, LAX1, LCP1, LFNG, LHCGR, LMNB1, LOX, LTBP2, MAFB, MAGEB18, MALL, MAOA, MAP3K5, MFAP5, MME, MMP7, MYBPHL, MYOT, NAV1, NCCRP1, NEBL, NFE2L1, NMU, NUAK2, NUDT12, OLFML2A, OLR1, OR51B6, OSGIN1, P3H2, PAQR7, PGBD5, PHF20, PINK1, PLAC8, PLAU, PLEKHF1, PLXNA2, PNLIPRP3, PRDM5, PRKAG2, PRR11, PTPRB, PTPRZ1, RAPGEF3, RASD2, RCAN2, RFTN1, RHOBTB3, RIPK4, ROS1, RSPO3, S100A4, S100P, SAMD11, SCARB1, SCG5, SCNN1B, SCNN1G, SERPINB13, SERPINB7, SERPINE2, SFTPD, SGK1, SH3TC1, SIPA1L2, SLC25A41, SLC27A2, SLC29A3, SLC2A5, SLC7A1, SMAD6, SMAD7, SMAD9, SPINK13, SPINK6, SPOCK3, SPRR1B, SPSB1, SRGAP3, ST3GAL4, ST6GAL1, STAT5A, STC1, STK39, STMN3, STRA6, SULT1E1, SYNM, TAGLN, TBL1X, TENT5B, TFCP2, TGM1, TGM5, TNFRSF6B, TPM1, TRIM29, TRIML2, TSPAN5, VASN, VCAN, VIM, ZBED1, ZNF662
Column: MOL2-13-1651-s010.xlsx-Sheet1-List_of_the_genes_regulated_by_BMP4_in_HDAC7-_-_cells
Caption: 93 in its absence (|fc > 2.0|; P < 0.05) (Fig. S4D and Table **S3**)  Table S3. List of the genes regulated by BMP4 in HDAC7 −/− cells  Click here for additional data file

Genes (31): ALOX15B, AOX1, BIRC3, CCK, CD109, CDH13, DENND3, FBXO32, GOLT1A, GPR137B, IFIT2, IL1B, IL24, IRF6, ITGB2, KLF9, KRCC1, MORN4, OPN3, PALLD, PAPSS2, PDZD2, PPARGC1A, RAB31, SCG5, SH3BGRL, SLC2A13, TFPI, TPST1, VSTM2L, ZEB1
Column: MOL2-13-1651-s012.xlsx-Sheet1-Unnamed_16; MOL2-13-1651-s012.xlsx-Sheet1-Unnamed_17
Caption: of 155 loci showed at least an enriched peak for HDAC7 (Fig. 6E, Table **S5**)  Table S5. HDAC7wt enriched peaks associated with microarray up‐regulated genes  Click here for additional data file

Paper: PMC6670296
